Paper: PMC11876552
Source: Rummagene, which extracts columns of genes from supplementary tables. Genes are given as human symbols even where the study used another organism, and not in the table's order.

Column: Table1.xlsx-Sheet1-Data1
Genes (195): RAC3, MGP, HYDIN, PGR, CPNE7, ALDH1L1, BPIFB1, SHISA3, PDIA2, HMCN2, HUNK, C2CD4A, PASD1, DPEP1, LPL, LVRN, CASR, MUC15, SRL, ITIH3, ARG1, ZSCAN23, PTPRO, CRISPLD1, KRT13, FABP4, MEOX2, NKX3-2, ARPC5, GAGE12H, KNG1, NTSR1, GOLGA8M, TAT, ITGAD, DHH, TRNP1, ADAM2, TUBB2B, CMYA5, KSR2, NAA11, PPP1R14C, SCN7A, HBB, TNNT3, GPR88, GALNT16, LRRC2, CBLN1, DACT1, SORCS3, LIPC, SEMA5A, ADAMTSL3, CT55, NOX1, CTAG1B, IRAG1, MUSTN1, GLP2R, RGS7BP, CYP1B1, OGN, SYT6, LRRC75A, PCDH19, DLG2, SIM2, NRXN3, CT45A10, GSDMB, LCN2, KLHL32, C6orf58, ST8SIA6, KLK5, CDO1, GSTM5, CEACAM7, CSAG3, NKD2, GFY, PDZD7, ADH1B, SLC38A11, GFRA1, FGA, COL17A1, PIK3R1, RYR3, KCNT2, APOM, CHRDL1, SAGE1, SCN2B, ENTPD8, CYP2W1, SAA2, CRTAC1, C7, DCT, FXYD1, BEST3, ZYG11A, OTOA, ABCA9, ENPP7, ABCB1, C6orf15, MIEN1, NDP, PDE1A, LYPD2, ABCA8, VCY1B, LRATD1, XAGE1A, FGF7, CCL20, RUBCNL, OTX1, PTGIS, NEBL, RHCG, GREM2, NRK, FGF19, SYNGR4, RSPO3, APLP1, NTRK3, FHL5, ASCL2, CTAG2, P2RY12, BMPER, FOXE1, FGF2, NDNF, KCNA5, CNTNAP2, FREM1, CCNE1, ADORA2B, SPRR2A, GLIPR1L2, RSPO1, VIPR1, ALX1, NAV3, WNT11, NALF1, COL19A1, PCDH10, DTHD1, FGFR2, MUC6, GOLGA8R, LCT, MAGEA9B, LGALS2, KRT14, TMEM130, MTNR1A, CA8, CDH23, NAP1L2, NALCN, LGR6, CHIT1, CALML6, SCN4B, BOC, CT45A1, SPMIP1, SUSD5, RERGL, OMD, CCL19, VCY, ZFP57, CHAC1, GPA33, BHLHE22, KCNS2, SMIM43, XKRX, HOXC10, SLITRK5, TAAR1, TRABD2A, PAGE1, CTTNBP2, PCDHGB6
